Paper: PMC6311927
Source: Rummagene, which extracts columns of genes from supplementary tables. Genes are given as human symbols even where the study used another organism, and not in the table's order.

Column: 12920_2018_431_MOESM5_ESM.xlsx-Sheet1-Unnamed_1
Caption: and their regulated pathways that are enriched in our GCN modules (see Additional file **5**)  Table S5. Modules with targets of specific differentially expressed TF enriched in certain pathways. At least two TF targets are in the corresponding enriched pathway. (XLSX 12 kb)
Genes (10): ZNF281 ZBTB7A SP1 PCBP1 ZFHX3 TEAD4 JUN MIB2 TCF4 JUND

Column: 12920_2018_Article_431.nxml--Differentially_expressed_TFs
Caption: 9 differentially expressed TFs were identified, the details are shown in Tables 3 and **4**  Transcription factors enriched in normal-specific modules that showed differentially expressed between AD and normal brain samplesBCL6JUNDREPIN1CBFBTCF4EGR1SOX10ZBTB7AAPEX1
Genes (9): JUND REPIN1 CBFB ZBTB7A TCF4 APEX1 EGR1 BCL6 SOX10
